Gene lists read by software from the paper's tables and supplementary files (Rummagene). Names were converted to human gene symbols, whatever the organism studied; row order is not kept.

Genes (7): CASP1, CASP10, CASP2, CASP3, CASP6, CASP8, CASP9
Column: CPB-21-1505.nxml--Unnamed_1
Caption: **2**  List of the mRNAs associated with the caspase-dependent signaling path, differentiating endometrial cancer cells treated with salinomycin, compared to the control cultureCASP3CASP8CASP9CASP1CASP2CASP6CASP10

Paper: PMC8206191
